Paper: PMC6692492
Source: Rummagene, which extracts columns of genes from supplementary tables. Genes are given as human symbols even where the study used another organism, and not in the table's order.

Column: fcimb-09-00282.nxml--Gene_Group; Data_Sheet_1.xlsx-Gene_list-Figure_3B-Gene_list
Caption: 5-fold, and 23 genes > 2-fold compared to the control group (Figure 3C and **Table 1**)  Genes up/down-regulated more than 2-foldBTKCSF3IL6CXCL8IL1BTNFMAP2K3TLR7IRAK2TBK1PTGS2NFKBIANFKB2MAP4K4NFKB1CSF2IKBKBHRASMAPK8PELI1IRAK4RELACD14EIF2AK2IFNA1HSPD1CASP8MYD88ECSITMAP3K1MAPK8IP3PPARACHUKTNFRSF1AIRAK1HMGB1PRKRAIRF1NR2C2TLR2TAB1CXCL10TOLLIPSIGIRRFOSCCL2TLR4IL12ARELMAP2K4JUNTLR5FADDHSPA1ACD86
Genes (55): MAP2K3 CSF3 PELI1 IRAK1 NFKBIA TAB1 SIGIRR PPARA MAPK8 REL NFKB1 IL6 CSF2 MAP2K4 IKBKB CHUK CD86 FADD MAP4K4 TOLLIP BTK MYD88 EIF2AK2 IRAK2 MAPK8IP3 TLR2 TLR7 TBK1 CASP8 NFKB2 IRAK4 CCL2 TLR5 PTGS2 IRF1 CD14 TNFRSF1A FOS JUN HMGB1 IL12A TLR4 IFNA1 CXCL10 HRAS CXCL8 NR2C2 MAP3K1 IL1B RELA PRKRA HSPD1 ECSIT TNF HSPA1A
